Paper: PMC12099450
Source: Rummagene, which extracts columns of genes from supplementary tables. Genes are given as human symbols even where the study used another organism, and not in the table's order.

Column: mmc1.pdf-0-Transcript; mmc4.pdf-6-Transcript
Genes (5): CEP290, NMNAT1, HGSNAT, IMPG2, CHM
